Source: Rummagene, which extracts columns of genes from supplementary tables. Genes are given as human symbols even where the study used another organism, and not in the table's order.

Genes (54): CCSER2, CEP162, TRIO, AK7, PRKCI, DNAH11, TNS3, KIF11, ANLN, DAAM1, CLIP1, STARD13, ANK2, SAXO2, TEKT1, DIXDC1, VCL, BIN3, KANK1, IFT57, MYO1B, KIF2C, TPPP3, KIF18A, KIF27, GAS2L3, MACF1, KIF23, PPP1R9A, DNAL1, DNAI2, FER, IVNS1ABP, IQUB, MAP1A, INTU, CEP350, CD2AP, MYO10, TNNC1, KIF20B, DNAH12, ODF2L, ARAP2, PEAK1, CFAP45, DNAAF11, DCDC2, ASPM, TPX2, LRGUK, FGD4, RALGPS2, MYO1D
Column: 41598_2020_Article_70040.nxml--DESeq2
Caption: impairment of the ciliary motility is a well-known effect caused by several Mycoplasma respiratory species**4**  Down-regulated genes involved in cytoskeleton and ciliaAssociated gene nameTNNC1SAXO2FERDIXDC1INTUCEP350DNAI2DNAL1MAP1ACD2APGAS2L3ASPMPPP1R9ALRGUKTNS3IQUBTPPP3CFAP45KIF18AKIF27DNAH12FGD4KIF2CRALGPS2ARAP2ODF2LPEAK1IFT57PRKCIAK7TEKT1LRRC6DAAM1BIN3DNAH11ANLNMYO10KIF23MACF1IVNS1ABPCEP162KIF20BCCSER2TPX2MYO1DKIF11TRIOSTARD13CLIP1DCDC2KANK1ANK2VCLMYO1B

Genes (809): S100A6, ASB13, NT5DC2, SAR1A, EIF4EBP2, SOD2, EPHX1, CHST11, RPS27A, DLGAP5, FBP1, STON2, CFAP45, SRFBP1, MED25, CNN3, MYO1E, RCAN1, RPS5, ZMYM3, ACSL3, RPL5, LNPEP, TNIK, LDHA, ANLN, RIF1, TSTD1, APLF, FAM131C, TMTC3, TCP11, PHYHIPL, LGR4, SLC25A36, ARHGAP11A, ELOB, RNF19B, SLC24A5, RCSD1, TMEM158, REL, GYS1, ABHD17C, RANBP1, COL4A1, ZNF791, ARPC2, PCBP2, KLF3, TAOK1, DDR2, F11R, DUSP1, RNF167, RAB13, IL17D, KCNJ5, TPX2, ANK2, CENPE, DMXL1, PHYKPL, VCPIP1, SLC43A2, LGALS8, HOXB5, FBXO16, NEK6, ANO6, ZRANB2, ASPHD2, CPSF7, ZNF24, TPR, CCNB1, DCDC2, VMA21, STK17A, EPAS1, ERO1A, UQCC2, RAB37, IL17B, RPL37, PANX2, HOXB6, IL15, TTC19, BLVRB, RASA2, MRPS26, MMP7, DKK3, RPS12, PRDX5, AKAP12, CKAP2, LYST, PCLO, NUDT6, CCL20, AK7, SECISBP2L, SPTSSA, LOX, BCL2L11, PRKCI, ALS2, MCRIP2, CES1, IFT56, PDLIM5, CCNA2, VSIG10, SLC19A3, PSME1, ATG4A, TTC39B, PTGES, ADGRG6, EIF1, BIN3, CACNA2D1, GNPDA1, PCGF5, RPL39, TMF1, ABCA1, TEP1, MT-ND1, FBXO48, SAMD9, HCFC2, STAC2, SPICE1, AP1AR, TEX2, GPR143, DOCK8, RPS16, PLA2G7, CRIM1, CSF1, DIXDC1, MYCBP2, TTBK1, WDR35, PCF11, POLR1D, PCCB, KIAA1549L, SRSF11, ID2, ANXA2, IL33R, TP53INP2, CCDC88A, MACF1, FSD1L, TMA7, PIR, MBTPS2, COX7A2L, SMPD2, TSC22D2, ITGB8, RSRC2, DR1, EMILIN2, ARAP2, CPEB4, RAPH1, TNKS2, ERLIN2, RPS28, RBM39, SELENOF, OTUD6B, SERPINE1, ITGA6, SAXO2, RAI14, MDM4, IQUB, KBTBD3, AP5M1, BTG2, SIGMAR1, CASTOR2, ERF, FADS1, GCNT4, WASL, PARD6B, RPL23, SYNM, TTC23L, SRXN1, PKM, MUC1, ATP23, HTR2B, AKR1C8, ZFAND4, MAP3K1, RPL11, TPI1, HSPE1, CXXC5, MPDZ, GLS, CCDC170, FAM135A, ZBTB10, RPS26, TEX9, SPP1, KDM5B, MFSD8, FYTTD1, EXPH5, PAM, PPARGC1A, CD164, NEK5, ATP1A1, PTMA, NRBP1, WNK1, RICTOR, RPS3, SLK, VPS13A, TM4SF1, SLC7A8, ESYT1, DDIT3, CXCL2, IFIT1, SESN3, TPPP, CLDND1, TXNRD1, AREG, POGLUT3, MXD1, TIPARP, HOXB7, LMAN1, CAPG, RPS23, MUC13, KIF20B, MIER3, EGR1, VWA5A, SUSD2, GUCY2C, ACE, CLDN12, CYBRD1, DNAI2, LRRC75A, KIF18A, BHLHE41, PGK1, LTBP1, ASXL3, CYSLTR2, STMN1, ALDH9A1, RELT, RPL3, EEIG2, LRP11, ABHD2, ZC2HC1A, C21orf91, BAIAP2, VPS4B, XRN1, RHOU, ETFDH, FKBP8, MNS1, ARHGAP27, TTC28, TBCA, U2SURP, PWWP3B, RBMS1, EMC9, HSPA13, RPL36, IVNS1ABP, DNAAF11, SPC25, KLF13, ANKRD10, PHGDH, ATF7IP2, NPM3, B2M, INSIG1, PIGA, EPM2AIP1, PEAK1, HSPD1, RUFY2, RALB, GPCPD1, GEM, FAM199X, AKR1C4, CDT1, CLDN8, PIK3AP1, PIKFYVE, BCL10, MET, TRIM29, DERL3, EME2, PPP1R15A, ITGA1, EDEM3, SLC44A4, RABEPK, DNAI3, MBLAC2, CCPG1, RPL26, PTPN21, GTF2IRD1, CTNND1, FGL2, ADORA1, DCUN1D5, EGLN3, NR1D2, CERCAM, UBE2U, RASA1, ANXA8, RBPMS, SERTAD3, WSB1, HEATR5B, DNAL1, USP54, MECOM, MYC, TUFM, SCML1, RPL27, PIGN, C3, RPL17, HSD17B10, GM2A, LRRC9, STT3B, DDX6, RBM12B, FAABTP, DSE, SELENBP1, MAB21L2, KAT6B, AASS, TEAD1, ZC3H12B, IQCE, SLC25A39, TM7SF2, NCOA3, GABARAP, CDC27, ERLEC1, TSNAXIP1, PSPH, RBM15, PGAM1, TCTN3, CEP162, HMOX1, LAPTM4B, MTMR9, SDC4, ERGIC1, BIRC2, BLTP3B, PRRG4, EEF1B2, DPY19L4, HOXB3, TMED5, MANEA, C9orf152, TCF7L2, HSP90AB1, ANKRD28, GCLC, GOLGB1, WDR31, RAP2B, NDUFAF1, B3GALT2, CFAP100, C1orf115, NOB1, CCNB3, ATF3, NR4A2, ATF7IP, SLC25A33, THNSL1, CCSER2, PAN3, MBNL2, MT-ND5, SCN5A, ZNF750, ARHGAP42, SLC36A4, RPS18, ASPM, APPBP2, TACSTD2, PLAUR, NFAT5, TSPAN1, XIAP, SBNO1, ESRRA, FMR1, MCL1, MYO1D, RPL38, AHI1, MYEF2, UPK1B, PDAP1, FKBP11, TNNC1, DDIT4L, ZBBX, ANKRD17, MEST, DCP2, NIPBL, CPEB2, TBC1D32, KIF20A, STAT5A, GSR, LGALS2, MCCD1, DNAH10, MT-ND3, ZBTB37, DNAJC10, SLC35A1, ODF2L, AMOTL1, MRPL38, SRGAP1, ACAT1, PFKL, RHOA, HIPK3, COMMD6, YWHAZ, AKAP9, TAPBP, GPX3, MBD2, CST3, RPL4, ITM2C, MATN4, GALNT15, VAV3, TNFAIP1, SCGN, PLEKHD1, THBS1, ITGAV, RPL19, PANK2, KIF11, CALU, GAS2L3, WNT5A, HOXB8, CERS2, NDUFB10, ESPN, RESF1, JMJD1C, RPS3A, ITPR3, RAB11FIP2, RNF141, DHCR24, PRXL2A, B4GALNT2, ACSL1, CST6, GSTA1, MYB, KHDC4, F2RL1, MYO6, UBA52, DNAH11, ENO4, SPAG5, SLC16A3, PKDCC, TMEM63A, IYD, SH3BGRL, GGACT, GGT5, TP53INP1, EEF2, ZNF185, ERMP1, SLC1A5, S100A4, MTARC1, COPG2, SF3B1, DIP2B, NUDT4, SERPINB5, UACA, KIF2C, CNTROB, CBLL1, SLC5A6, PREB, SEMA6A, FAM13C, FMO2, CDC42BPA, MORF4L2, EXTL3, A4GALT, MYLIP, DEPTOR, ENAH, CCNJ, IL22RA1, PRELID1, ACADSB, KIF1B, BLTP1, WWC2, MPZL1, VCL, NQO1, ABLIM1, DAAM1, WEE1, FCHO2, CEBPB, RBP4, LDHB, BCLAF1, CCNG2, DPP4, CNKSR3, CDHR2, CYP7A1, FLAD1, TSEN2, ARRDC3, NDUFAF7, HBEGF, PIANP, SLC46A1, TALDO1, MMACHC, S100A2, RPS21, TNKS, RPL32, SPAG6, USP53, RHOB, SLC19A2, RPS8, KLHL15, BLCAP, TTK, FUBP1, FTL, REPS1, NEK2, RAD21, BRAF, HSPA4L, ANPEP, LGALS1, PRDX2, CYP26B1, KDM6A, CENPI, GALM, ZNF451, UBXN7, ALG11, AKR7A2, TMEM41B, HMMR, FOSL1, CRB2, FOS, TEKT1, LMLN, PRDX3, SGMS2, RIMOC1, ZNF518A, INTU, COX17, SYNE2, DDX17, MSANTD2, APOOL, CHDH, ATG9A, CSRNP1, PTEN, PCK2, PER3, VIM, NOD1, RPL30, EIF5B, S100A11, TNS3, PAK2, ENPP5, FLRT3, RPL22, PAPOLG, TSTD2, LRGUK, JUN, LTA4H, SLC29A1, CENPF, LYSMD3, GCNT2, MIF, NCOA2, ENO1, FOXO4, GATA6, MYO5B, AP1S2, RPL29, BPNT2, PER1, SEC31A, TET2, QKI, STAT4, MGAT4A, UBALD2, PDZK1, NPEPPS, TNFAIP3, IL6ST, API5, PRSS16, SNX9, SNX16, DEF8, TSC22D1, HTRA1, MOV10, AKR1C1, BPIFB2, ZFYVE21, GJA1, ID4, UBL5, RPL35, BCAR1, SUN2, S100A5, FBXO7, RPS25, ATG12, COL1A2, HOXA9, CLUH, MYO10, LBH, SGK1, FZD5, ADAM9, ADM, PRDX6, DZIP3, MAL, RPS13, HBS1L, SMAD3, MKNK1, TAF9B, TIMCC, PANK3, USP25, MXD4, CYP11A1, COQ10B, TPMT, FRMD6, H1-3, SETDB2, S100A12, MT-CO3, CREB3L2, TKT, IREB2, CEBPD, SLC2A12, PIGR, SPRY2, PABIR2, ATP13A3, CHMP4B, CALM1, PPFIBP1, PRDX1, ISM1, AHCY, ALAS1, BTBD7, NTN4, PGD, SLC2A2, BHLHE40, DDI2, ICA1L, PUM2, PABPC1, KIF4A, CRYAB, DCPS, GTF2A1, HK1, LMBR1L, ALOX12, SLC4A7, TPPP3, LRIG3, PLAT, PTBP3, IFT57, TIMP3, AZIN1, CAV2, BDP1, DUOX2, S100A3, PHC3, ME1, SCD, SLC35A3, FXYD5, IFT38, CTSH, HADH, KIF23, UCP2, KCNIP3, SDCBP, OGT, FEZ2, GGT1, HDC, ADD1, SPSB2, NNT, RIC8B, LMBRD2, CLIP1, PFN1, ARRDC4, BNIP3, PSPC1, RPL18A, DUSP10, OSBPL8, GLIS2, CCNL1, CCDC15, RPL34, TRIB1, TMEM33, GPR173, FAM20A
Column: 41598_2020_70040_MOESM2_ESM.xlsx-S3_-_Complete_DE_Gene_List_P-v-Unnamed_1
Caption: reads. Trimming and mapping information for each mRNA sample is available in Supplementary Table **S1**  Supplementary material 2

Genes (594): POU2F3, SOD2, ETFDH, CDT1, TNFAIP3, IQUB, SCN5A, ABHD2, RPL19, ZC3H12B, RPL11, SDC4, KLF3, VCL, CCNA2, ESRRA, PPP1R15A, CDC42BPA, TNFAIP1, TM7SF2, NOD1, ALS2, TPPP, S100A3, SEC31A, SEL1L, NAPEPLD, RHOB, TRIM2, CST6, GGT1, EIF4EBP2, DEF8, ZNF24, MOB1A, PUM2, KLHL15, EME2, STAT4, LGALS1, ANXA8, TPR, RCAN1, DNAJC10, GEM, TKT, TIMCC, DNAAF11, RPL37, MXD4, AHCY, SCGN, PIK3AP1, ACE, BLVRB, RTL5, HSPD1, GALNT15, PTEN, SPG11, DKK3, ATF7IP2, UHRF2, VPS13C, KIF1B, SLC16A3, IL17D, FMO2, SLC43A2, MMACHC, ABLIM1, PRXL2A, DCPS, BRAF, PHYHIPL, PLBD1, ERF, PIGA, HMOX1, TTBK1, MBD2, ITGA6, ERO1A, PANX2, TEKT1, MKNK1, HEPHL1, DNAL1, COL4A1, HADH, OSBPL8, PFKL, ZNF750, NR1D2, NPM3, AGT, TIA1, TEX2, CLDND1, GM2A, SECISBP2L, ADM, CCDC15, MYCBP2, FZD5, RNF217, ZYX, PRDX1, RUFY2, PLAUR, ANXA2, MYC, SREBF1, RAP2B, TM4SF1, VAV3, TPX2, HUNK, ARHGAP42, IL33R, GTF2A1, FAABTP, CCDC170, CCDC88A, BAIAP2, SUSD2, FGD4, STK10, RAD21, F2RL1, ACSL4, STT3B, CPT1A, CFAP100, CSF1, LDLR, EIF5B, MET, GCLC, GOLGB1, SELENBP1, HHIPL1, MATN4, SLC46A1, JUN, DPY19L4, DERL3, LMAN1, CRIM1, MACF1, CALU, CEBPD, SLK, TPMT, MUC1, CAPG, SPAG5, WDR31, B2M, IL22RA1, WNK1, ADORA1, IL15, TRIO, AASS, PCCB, PGD, TSEN2, GCNT4, ANKRD10, CALM3, ANO6, CYP11A1, HOXB3, CNKSR3, DIXDC1, MBLAC2, CYBRD1, FAM199X, CCL20, SEMA6A, TRIM29, PIANP, RNF141, DUSP15, USP25, TPPP3, HOXB5, AIG1, BIRC2, KIAA1549L, BCL10, CPSF7, CDHR2, SGK1, NUP62CL, BIN3, ABCA1, ANPEP, ALDH9A1, RPL17, TIMP3, HOXB6, TSPAN1, VMA21, RPS23, PREB, CADM1, ACAT1, CTSH, ZMYM3, SESN3, SAMD9, NEK2, IFT56, ERMP1, SHCBP1, TCP11, CIPC, SERTAD3, DDX6, PANK3, SPSB2, MYO10, DSE, PKM, PCGF5, VCPIP1, FEZ2, ATP23, GGT5, ASPHD2, DDIT4L, LDHB, RPL35, MAL, TTC23L, FAM135A, MOV10, FCRL5, ITGAV, MT-ND3, PKHD1, APOOL, CST3, DHCR24, NEK5, PIGR, CIRBP, PRDX2, LAPTM4B, HOXA9, MXD1, IL17B, PCBP2, IFT57, SLC5A6, NPEPPS, DLGAP5, RBMS1, DDIT3, SETDB2, DNAI2, LSS, XRN1, CTNND1, ASPM, HSP90AB1, HOXB8, EEF1B2, KIF2A, PRDX6, PPP1R9A, S100A4, HDC, HSPE1, MTHFD1L, RHOA, CENPI, SLC25A33, KLF5, CNN3, SIGMAR1, ZRANB2, ADD1, HERC1, LYSMD3, REL, TET2, TCF7L2, AKAP9, STAC2, LMLN, DDI2, SCD, THBS1, TACSTD2, CRB2, SLC19A3, LPP, MUC13, CHDH, SGMS2, PGAM1, FOSL1, MTMR9, TTC28, RPL34, IFIT1, NR4A2, FYTTD1, BNIP3, CDKN1A, TSC22D2, ANKRD28, MPZL1, ARAP2, ID4, PTPN21, PEAK1, WNT5A, MYO7B, KIF2C, ID2, LGR4, NDUFAF1, RAPH1, ATG9A, VWA5A, ESYT1, USP40, AKAP13, FAM20A, CUEDC1, TTC19, GATA6, RPL4, SYNE2, UQCC2, AREG, RAI14, IREB2, ACADSB, DUSP1, PIR, EXTL3, HSD17B10, USP54, RPS27A, CSRNP1, RPL22, PAPLN, AP5M1, PCF11, ANK2, CASTOR2, SLC1A5, FADS1, CEP162, AMOTL1, RPS6, RPS8, TSNAXIP1, SDCBP, GNPTAB, PARD6B, MECOM, PTPRS, GPR173, PAK2, TNIK, LNPEP, MFSD8, ASXL3, CLUH, HOXB7, SERPINE1, KLF13, PLAT, CYSLTR2, ATF3, MAB21L2, KIF11, QKI, PPFIBP1, FMR1, WDR47, ARRDC4, C3, C1orf115, RPS3, PPP1R3C, HTRA1, ICA1L, RPL18A, RPL32, TEAD1, WDR35, SLC6A6, TBCA, DOCK4, GABARAP, ZBTB37, UBALD2, RALB, DIP2B, PER3, BUB1B, LDHA, SLC29A1, BTG2, INSIG1, RAB11FIP1, MED13L, ARHGAP27, PNKD, COX17, MYLIP, SRSF11, RIC8B, C9orf152, HBEGF, LGALS8, CCNG2, HSPA4L, RELT, LGMN, TAF9B, PHYKPL, IQCE, DDX17, DNAI3, PSPC1, ENO4, LRP11, SLC5A10, SPEG, LOX, STARD13, NFAT5, NRBP1, NIPBL, TMEM41B, GCNT2, HMMR, CCSER2, FBXO16, RPS16, RCSD1, PRSS16, MCL1, ALOX12, ZBBX, CENPF, UBE2U, ATG4A, BMAL1, EIF1, BCAR1, PIGN, EXPH5, EGR1, CLIP1, LBH, ZFYVE21, MED25, ERGIC1, ABHD17C, SUN2, GYS1, NDUFAF7, NTN4, DUOX2, FOS, GSR, PCED1B, BHLHE40, TNS1, CS, AKAP12, COX7A2L, MIF, SNX9, DOCK8, CALM1, PTGES, SBNO1, MYO1B, TEP1, RIF1, DAAM1, ERLIN2, TXNRD1, MAP3K1, KIFAP3, RANBP1, PAN3, RPL3, HK1, PCK2, NQO1, CYP26B1, DUSP10, TMA7, FRMD6, USP53, PRKCI, FBXO48, A4GALT, CXXC5, EGLN3, PPARGC1A, F11R, RHOU, FAM131C, NEK6, TSTD1, GAS2L3, SLC4A7, LGALS9, DCBLD2, RPL29, VPS13A, ITGA1, LMBR1L, DNAH10, MOK, UBXN7, RAB11FIP2, PER1, SRGAP1, RPS5, TNS3, CFL1, RPL5, KCNJ5, SMAD3, LTBP1, AKR1C4, IYD, YBX1, RBPMS, SPC25, ENAH, S100A2, NCOA3, RAB13, VIM, IFT38, ZC2HC1A, MBTPS2, GLIS2, CFAP45, ARRDC3, TMED5, ADAM9, BLCAP, ESPN, PCLO, TP53INP2, PDAP1, PABIR2, SLC19A2, EEIG2, RNF19B, AKR1C8, TPI1, MCRIP2, RPL23, CERS2, TMEM158, NCOA2, ITPR3, TMEM63A, COL1A2, CREB3L2, KCNIP3, EPAS1, WWC2, RBM12B, PIK3C2A, RIMOC1, MIER3, NNT, BHLHE41, SLC44A4, B4GALNT2, SLC36A4, ARB2A, PKDCC, SRSF2, NUDT4, VSIG10, ENPP5
Column: 41598_2020_70040_MOESM2_ESM.xlsx-S11_-_Permissive_Repressive_Int-Target_Gene_Name
Caption: reads. Trimming and mapping information for each mRNA sample is available in Supplementary Table **S1**  Supplementary material 2

Paper: PMC7426424
